Source: Rummagene, which extracts columns of genes from supplementary tables. Genes are given as human symbols even where the study used another organism, and not in the table's order.

Genes (8): CCL2, CXCL10, CXCL9, HGF, IL18, IL6, KITLG, MIF
Column: srep10942.pdf-0-Unnamed_0; srep10942.pdf-1-Unnamed_0

Genes (22): CCL2, CCL27, CCL5, CXCL10, CXCL9, HGF, IFNG, IL10, IL13, IL17A, IL18, IL1RN, IL2, IL4, IL5, IL6, IL7, IL9, KITLG, MIF, TNF, VEGFA
Column: srep10942-s1.pdf-6-Unnamed_0
Caption: Supplementary Information

Genes (5): CCL2, CXCL10, CXCL9, IL10, IL6
Column: srep10942-s1.pdf-13-Unnamed_0
Caption: Supplementary Information

Genes (5): CCL2, CCL5, CXCL10, CXCL9, IL6
Column: srep10942-s1.pdf-14-Unnamed_0
Caption: Supplementary Information

Paper: PMC4450576
